Gene lists read by software from the paper's tables and supplementary files (Rummagene). Names were converted to human gene symbols, whatever the organism studied; row order is not kept.

Genes (8): BAZ2A, CARM1, PRMT1, BRD9, EZH2, KDM6B, PADI4, BRD4
Column: ijms-23-11911.nxml--Epigenetic_Targets
Caption: low survival of lung adenocarcinoma patients (Hazard Ratio (HR) > 1, p < 0.05, **Table 1**  The eight significant potential epigenetic targets selected by inverse association with survival rates of patients diagnosed with pulmonary adenocarcinoma. The survival medians of the low and high expression groups of the targets were also analyzedPRMT1KDM6BCARM1BAZ2ABRD4EZH2PADI4BRD9

Paper: PMC9570250
